Source: Rummagene, which extracts columns of genes from supplementary tables. Genes are given as human symbols even where the study used another organism, and not in the table's order.

Genes (42): ADAM12, CCL18, CCL26, CCR4, CHI3L1, CSF1, CXCL13, CXCR5, DEFB103B, DEFB4A, EPGN, EREG, GAS6, HBEGF, IFNA1, IGF2, IGLL5, IL16, IL19, IL20, IL21, IL22, IL22RA1, IL24, IL26, IL32, KRT16, KRT77, LCE3D, LGR5, OSM, PI3, PIP, S100A7A, SCGB1D2, SCGB2A2, SERPINB4, SPRR2B, SPRR3, TNFSF14, TNIP1, WIF1
Column: pharmaceutics-14-00044.nxml--Unnamed_0
Caption: targets (CXCL10, IL6, IL17A, IL36A, IL36G, S100A8, S100A9) and none in all four targets (**Table 1**)  HS biomarkers resulting from the DEGs after transcriptomic profiling and protein expression studies between lesional HS and non-lesional skin biopsies and blood samples from HS patients and healthy controls, respectively and reported in at least two relevant articles. Bold letters indicate druggable genes. Background: white = similar results reported in one target (biological material) in at least two independent studies; orange = similar results reported in two targets in at least two independent studies; yellow = similar results reported in three targets in at least two independent studies. Gray = diversified result reported in at least two independent studies; + = upregulation; − = downregulation; +/− = diversified dysregulation in different studies; () = lower level of evidenceGeneADAM12ADIPOQARBTKC3C5AR1CASP1CCL18CCL26CCR4CD80CHI3L1CSF1CXCL1CXCL8CXCL10CXCL13CXCR5DCDDEFB4ADEFB103BEGFEPGNERBB4EREGGAS6GDNFGJB2HBEGFHGFHRGIFNA1IFNGIGF2IGHDIGHG3IGKV1D-13IGLVIL1AIL1BIL2IL2RAIL4IL6IL10IL12AIL12BIL13IL16IL17AIL17FIL17RIL18IL19IL20IL21IL22IL22RA1IL23AIL24IL26IL32IL36AIL36BIL36GIL37JAK3KRT6AKRT16KRT77LCE3DLGR5LTA4HMMP1MMP3MMP9MMP12NAMPTNGFOSMPI3PIPPLIN1S100A7S100A7AS100A8S100A9S100A12SCGB1D2SCGB2A2SERPINB3SERPINB4SLAMF7SPRR2BSPRR2C (pseudogene)SPRR3STAT1TCN1TLR2TLR4TMPRSS1DTNFTNFRSF4TNFSF11TNFSF13 (APRIL)TNFSF13B (BAFF)TNFSF14TNIP1WIF1

Paper: PMC8779519
